Source: Rummagene, which extracts columns of genes from supplementary tables. Genes are given as human symbols even where the study used another organism, and not in the table's order.

Genes (5): FLT1 FLT4 GAPDH IL6 KDR
Column: jvi.01129-24-s0001.docx-0-Gene

Paper: PMC11542593
